Paper: PMC5617387
Source: Rummagene, which extracts columns of genes from supplementary tables. Genes are given as human symbols even where the study used another organism, and not in the table's order.

Column: oncotarget-08-60809-s007.xlsx-Tabelle1-Unnamed_3
Caption: gene-regulation in the liver and spleen of infarcted animals. MI altered the expression of **8**
Genes (73): ABCA4 ACTA1 ACTG2 ACTN2 ADIPOQ AMDHD1 APLP2 ARMC12 ASPHD1 ATP4B BCL11A BHLHE41 CA1 CARD10 CDK5R2 CELF4 CHIA CKM COL6A3 CRISP3 CSN1S1 CSN2 CXCL11 DNAH2 DRC9 DRD3 EMX1 FGF5 FRAS1 GTF3A HAPLN1 HKDC1 HRH4 IL1B IQCE IRX3 KIAA1958 LARS1 LDB3 LIPM MARCHF8 MORN5 NEFL NHSL1 NLN NR1D1 PDE6C PEG10 PLA2G5 POMC PRSS12 PTCHD1 RAB3B RGS22 RHBDL2 RPRML SLC34A1 SLC7A14 SMPX SOX11 SPARC STARD6 TCN1 TDRKH TMEM200B TNFRSF12A TNNC2 TPM1 TPPP3 TRIM13 TSGA10 VNN2 ZSCAN29

Column: oncotarget-08-60809-s006.xlsx-Tabelle1-Unnamed_3
Caption: both probe sets. The complete list of up- and down-regulated genes is given in **Supplementary Data 7**
Genes (220): ABCC3 ABHD3 ACAD11 ACER2 ACSL4 ADAMTS6 ADGRG7 ADH7 ADORA3 AMPD1 AMPD3 ARHGEF6 ARMC12 ASB11 ASPN ATP6V0D2 AXIN2 BAIAP3 BCL2L2 BEST2 BHLHE41 BTG2 CA1 CACNA1D CARD14 CATSPER3 CCL20 CDC42EP4 CDKN3 CEACAM16 CERS6 CHL1 CHRDL1 CIMIP2B CKAP2L CLDN15 CLDN2 CNIH4 COL1A1 COL1A2 COL8A1 CPNE9 CRH CRX CRY1 CXCL2 CYP1A1 CYP1A2 CYTL1 DEPDC1B DEPDC4 DHRS13 DHRS7 DIPK2A DNAJB1 DRC2 DYNC1LI1 ECI1 EGR1 ESYT3 ETNPPL FADS2 FANK1 FETUB FGF19 FGF23 FKBP1B FNDC4 FNDC5 FOS FRY GABBR1 GABRG2 GALNT17 GAR1 GARNL3 GATA2 GDPD2 GLTPD2 GLUL GNG3 GPR6 GTF3A HADHA HGD HMGCR HMGCS1 HRG HSD17B4 HUNK HYAL4 ID1 IER2 IER3 IGFBP1 IHH IL17D JUNB KATNIP KCNE3 KCNIP4 KHDRBS3 KLF10 LAMB4 LCN2 LDHB LGR6 LIME1 LIPM LPAR6 LRIG3 LRRC23 MAFB MCCC2 MCOLN2 ME1 MIDEAS MIDN MIOX MLC1 MMP11 MMP7 MND1 MORN2 MSH5 MSMO1 MTHFSD MTMR7 MYBL2 MYC MYCN NAA30 NEBL NFKBIA NFKBIZ NHLH2 NICN1 NME6 NOP14 NPHS1 NPM3 NPR1 NR1D1 NR1D2 NUDT17 OAT OGDHL P4HA1 PARP6 PCDH15 PDE6C PDK1 PDK4 PIK3C2G PIMREG PLAC8L1 PPP1R1B PRG4 PSAT1 PTGFRN RAPGEF5 RBP7 RGS16 RHOBTB1 RIMS1 RND1 RNLS RORC RYR2 S100A16 S100G SACK1F SAT1 SCD SCT SDC4 SELENOT SFTPA1 SGMS1 SHISAL1 SIDT1 SLC16A6 SLC25A41 SLC25A45 SLC35E3 SLC38A1 SLC44A1 SLC47A2 SOCS2 SORL1 SOWAHB SPARC SPMAP2L SRM STARD6 STIL STK31 STRC STX1B TCP11 THAP9 THBS3 TLL2 TMCO2 TMEM108 TMEM177 TMSB15A TNFAIP3 TNNT1 TP53INP1 TPPP3 TRHR TRIM13 TRNP1 UBXN11 VPREB3 WDR38 WNT5B XPNPEP3 ZMYM3

Column: oncotarget-08-60809-s005.xlsx-6_A-Supplementary_Data_6_A_TFBS_analysis_Control_Zone_vs_Infarction_Core_Zone; oncotarget-08-60809-s005.xlsx-6_B-Supplementary_data_6_B_TFBS_analysis_Control_Zone_vs_Border_Zone; oncotarget-08-60809-s005.xlsx-6_C-Supplementary_data_6_C_TFBS_analysis_Control_Zone_vs_Remote_Zone
Caption: promoter sets of differentially expressed genes in all regions of the heart (Figure 4A-4C, **Supplementary Data 6A-6C**)
Genes (64): ARID3A CEBPA CREB1 CTCF E2F1 EBF1 ELF5 ELK1 ELK4 ESR1 ESR2 FEV FOXA1 FOXD1 FOXF2 FOXI1 FOXO3 GABPA HINFP HLF HNF1A HNF1B HNF4A HOXA5 INSM1 IRF1 IRF2 JUN MAX MEF2A NFATC2 NFE2L2 NFIL3 NFKB1 NFYA NHLH1 NKX3-1 NR2F1 NR3C1 NR4A2 PBX1 PLAG1 PPARG REL RELA REST RREB1 RUNX1 SOX9 SP1 SPI1 SPIB SRF SRY STAT1 TBP TBXT TEAD1 TF TP53 USF1 YY1 ZEB1 ZNF354C

Column: oncotarget-08-60809-s003.xlsx-Tabelle1-Unnamed_3
Genes (101): ABCD1 ACTC1 ACY1 ADCY5 ARFGEF3 ARMC12 ARVCF BCHE BTG2 C1QTNF3 CA14 CA5B CATSPER3 CCDC136 CCNB2 CCNF CDKN3 CEACAM16 CENPF CHGA CIAO2A CKAP2L CNTN5 COL21A1 DDN ESYT3 ETV7 EXTL1 FABP1 FAM181B FERMT1 FLACC1 FLRT1 FLYWCH2 FZD3 GNRH2 GPD1 GPX3 HOOK1 HR HUNK IL17B INHA INMT INPP5F KIF4A KRT18 LGI2 LIPC MFSD6L MMP11 MOCS1 MPP3 MPZL1 MSRB1 MYCN MYH6 MYO19 MYO5B NAA40 NCCRP1 NDUFAB1 NEFL NMRK2 P2RY1 P2RY2 PABPC5 PAQR9 PARD3B PBK PCYT1A PHF19 PIMREG PLEKHH1 PPARGC1B PPIP5K2 PRR11 PTGFR PYGM PYY RASGEF1A REP15 RHOBTB1 RHOF ROPN1 SACK1D SCML1 SELENBP1 SEZ6L SGO2 SLC25A15 SLC29A2 SLC38A3 SLPI SMPD1 SNX31 SPAG5 STAMBPL1 STIMATE TESMIN TMEM163
